Source: Rummagene, which extracts columns of genes from supplementary tables. Genes are given as human symbols even where the study used another organism, and not in the table's order.

Genes (8): ADCY4, ARHGAP26, BCAR1, DUSP1, ITGB1, PRKACB, PTPN12, RAP1A
Column: Table_S4.xlsx-Up-regulated-Gene_Expression_data_GSE53309_Z-ratio_of_PI3K_inhibitors_and_untreated_cells
Caption: Nine (60%) of these components were also significantly upregulated in the gene expression dataset (**Table S4**)  Significant Z-ratios (cells treated with PI3K-inhibitor/untreated) of genes of signal transduction components showed activity level changes in PI3K inactivation in model  Click here for additional data file

Genes (11): ACTR2, ACTR3, AKT1, PAK1, PAK2, PAK4, PARVB, PLCG1, RAF1, RASGRF1, TIAM1
Column: Table_S4.xlsx-Down-regulated-Gene_Expression_data_GSE53309_Z-ratio_of_PI3K_inhibitors_and_untreated_cells

Paper: PMC4750464
